Paper: PMC9451540
Gene lists read by software from the paper's tables and supplementary files (Rummagene). Names were converted to human gene symbols, whatever the organism studied; row order is not kept.

Column: elife-75715-supp6.xlsx-Sheet1-KrasLSL-natG12D_enriched_GSEA_HALLMARK
Caption: tracked with the GSEA hallmarks of each oncoprotein (Figure 5—figure supplement 1A, B and **Supplementary file 6**)  Transcription factors identified in Gene Set Enrichment Analysis (GSEA) hallmarks of lung transcriptome in Figure 5—figure supplement 1
Genes (24): ACTC1 ACTG2 CADM3 CCN1 CNTN1 COL11A1 COL6A3 ELN FBLN2 FCMR KCNN1 KRT4 LYPD3 OLFML3 PCOLCE PDLIM3 POSTN PRRX1 PTGFR SCUBE2 SEMA3B SFRP4 SGCG TEX15

Column: elife-75715-supp6.xlsx-Sheet1-Unnamed_1
Genes (15): ALX4 EBF2 EGR3 FOXD1 FOXL1 FOXN1 IL10 KLF12 MYCN MYOG PGR STAT1 TFAP2A TFAP2C ZIC1

Column: elife-75715-supp6.xlsx-Sheet1-KrasLSL-comQ61R_enriched_GSEA_HALLMARK
Genes (20): BTG1 CDK5R1 CLU CSF2 DUSP5 DUSP6 ETV4 FOSL1 HPN ID2 IL18RAP MMP9 MXD1 NFIL3 NLRP3 RGS1 SAT1 SELL SLC16A6 SLC2A3

Column: elife-75715-supp6.xlsx-Sheet1-Unnamed_4
Genes (7): ETV4 GATA1 GFI1 HNF4A HOXA9 NFE2 NFIL3
